Paper: PMC11552077
Source: Rummagene, which extracts columns of genes from supplementary tables. Genes are given as human symbols even where the study used another organism, and not in the table's order.

Column: br-22-01-01882.nxml-Table_II-Variables
Genes (6): IL10, IL6, MMP2, MMP9, TLR2, TLR4
